Paper: PMC4081382
Gene lists read by software from the paper's tables and supplementary files (Rummagene). Names were converted to human gene symbols, whatever the organism studied; row order is not kept.

Column: ol-08-02-0523.pdf-2-NME4
Genes (12): UBE3D TSPAN32 IL6 CCL5 TMCO1 BTBD19 DNAJC8 TTC29 MTUS1 ODAD1 CCL20 ATG9A

Column: ol-08-02-0523.pdf-2-RWDD4A
Genes (10): HIBCH NME4 MRPS18A MYBPC2 RFESD GLYATL2 POU3F3 SAE1 TMCO1 BTN1A1

Column: ol-08-02-0523.pdf-3-IFI6
Genes (12): FEM1C GOLGA6L6 CCL5 TMEM50A TBCA CCL20 ADPRHL1 IL6 PDZD8 TRIM71 TSPAN32 RRP15

Column: ol-08-02-0523.pdf-3-WDD4A
Genes (9): KRTAP21-1 GORAB SAXO6 RFESD POU3F3 HIBCH SAE1 OR4K17 PAQR5

Column: ol-08-02-0523.pdf-4-Unnamed_0
Genes (21): TMBIM1 FZD1 FOS TP53INP1 VEGFA TP53I11 FOSL1 TP53INP2 FZD10 VTI1A ID1 LRP11 FOSB APCDD1 TCF7L2 CCND1 MYCL APC BAX RAC3 FZD4

Column: ol-08-02-0523.pdf-7-Gene_symbol
Genes (10): APCDD1 LRP11 NME4 KRTAP21-1 TCF7L2 TP53I11 MYBPC2 RAC3 FOSB FOS
